Paper: PMC8378592
Gene lists read by software from the paper's tables and supplementary files (Rummagene). Names were converted to human gene symbols, whatever the organism studied; row order is not kept.

Column: main.nxml--Gene
Caption: host cells infected with COVID-19 [76], were specified using bioinformatics analysis and shown in **Table 1**  Potential targets of miR-9, miR-98, miR-223 and miR-214 involved in COVID19 pathogenesisIL6IL6RIL10STAT2STAT3IFNAR1IFNGR1PIAS4CCL3EDALYNPLCG2TAB2BIRC3IKBKEBCL2BCL2L1NFKB2LTBRTLR8TRAF1TRIM25AGTR1IL4RIL6STSTAT1STAT5AERC1NFKBIAPARP1ICAM1EDA2RIFNA21MYD88TRAF5TNFSF14TLR7RIPK1IL17DJAK1JAK3STAMPIAS3EP300KLHDC10TRAF3TRAM1NFKB1CFLARTAB3IL17AIRAK4TRAF2LTACARD14TRADD
Genes (56): AGTR1, BCL2, BCL2L1, BIRC3, CARD14, CCL3, CFLAR, EDA, EDA2R, EP300, ERC1, ICAM1, IFNA21, IFNAR1, IFNGR1, IKBKE, IL10, IL17A, IL17D, IL4R, IL6, IL6R, IL6ST, IRAK4, JAK1, JAK3, KLHDC10, LTA, LTBR, LYN, MYD88, NFKB1, NFKB2, NFKBIA, PARP1, PIAS3, PIAS4, PLCG2, RIPK1, STAM, STAT1, STAT2, STAT3, STAT5A, TAB2, TAB3, TLR7, TLR8, TNFSF14, TRADD, TRAF1, TRAF2, TRAF3, TRAF5, TRAM1, TRIM25
